Paper: PMC11377373
Gene lists read by software from the paper's tables and supplementary files (Rummagene). Names were converted to human gene symbols, whatever the organism studied; row order is not kept.

Column: 262_2024_Article_3781.nxml-Table_2-Pre-treatment_biomarker; 262_2024_3781_MOESM1_ESM.docx-5-Pre-treatment_Variable
Genes (6): CXCL10, CCL21, CCL17, CCL13, CCL19, TNFSF13B

Column: 262_2024_3781_MOESM1_ESM.docx-0-Unnamed_0; 262_2024_3781_MOESM1_ESM.docx-1-Unnamed_0
Genes (50): CXCL6, TNFRSF8, CXCL10, CXCL2, TNFSF12, CCL1, CCL27, MMP3, CCL24, CCL2, CXCL5, MMP2, CCL13, VEGFA, CCL19, CXCL8, CCL17, CCL23, CCL7, IL6, CXCL12, CCL25, CCL20, CXCL9, IL10, CXCL13, CCL11, IL22, IL11, CCL22, IL2, TNFSF13, IL26, TNF, IL34, CXCL11, CXCL1, TNFSF13B, CCL26, CCL8, TSLP, MIF, CCL3, CCL21, CXCL16, CCL15, IFNL1, IL4, CX3CL1, TNFSF14

Column: 262_2024_3781_MOESM1_ESM.docx-3-Unnamed_0
Genes (5): CCL13, CXCL5, TNFSF13B, CCL21, CCL19

Column: 262_2024_3781_MOESM1_ESM.docx-6-Post-treatment_Change
Genes (7): CCL7, TNFSF12, CCL25, CCL23, CCL19, IL34, IL10
